Paper: PMC7847679
Source: Rummagene, which extracts columns of genes from supplementary tables. Genes are given as human symbols even where the study used another organism, and not in the table's order.

Column: thnov11p3060s4.xlsx-Sheet1-target_gene
Caption: Supplementary table 3  Click here for additional data file
Genes (230): ACAT2 ADAM8 ADAT2 ADNP2 AFDN AGPAT4 AHI1 AIG1 AKAP12 AKAP7 ALDH8A1 ALG12 AMIGO2 AQP2 ARFGAP3 ARFGEF3 ARID1B ARMS2 ASB8 ASF1A ASIC1 ATE1 ATF1 ATXN10 BAG3 BCCIP BCLAF1 BNIP3 BRD1 BUB3 C6orf118 C6orf58 CAAP1 CACUL1 CALY CCR6 CDPF1 CENPW CEP85L CERK CERS5 CHST15 CITED2 CLDN20 CLVS2 CNKSR3 COMMD5 CTBP2 CUZD1 CYP2E1 DCBLD1 DCPH1 DENND6B DHRS4L2 DHX32 DPYSL4 ECHDC1 EDRF1 EIF3A EPM2A ERRFI1 EXOC3 EZR FABP7 FAIM2 FAM162B FAM184A FAM204A FAM53B FRK GLRX3 GOPC GPD1 GPR26 GRAMD4 GRK5 GRM1 GXYLT1 HBS1L HDAC2 HDDC2 HEBP2 HINT3 HIVEP2 HSF2 HTRA1 IFNGR1 IGF2R INPP5A INPP5F INSYN2A JAKMIP3 KATNA1 KHDRBS3 KIAA0930 KPNA5 L3MBTL3 LHPP LRRC27 MAP3K4 MAP3K5 MAP7 MED23 MFAP2 MGMT MOV10L1 MPC1 MTFR2 MTHFD1L MTRF1L MYB MZF1 NANOS1 NELL2 NHSL1 NMBR NOX3 NUP50 NUS1 OAT OLIG3 OPRM1 PACRG PACSIN2 PAOX PARK7 PARVB PBOV1 PDE10A PDE4DIP PDE7B PDZRN4 PEX7 PHACTR2 PHF21B PIM3 PLEKHG1 PLPP4 PLXNB2 POLDIP3 PPP6R2 PRICKLE1 PRLHR PRPH PTPRE PWWP2B QKI RAB11FIP2 RAB32 RACGAP1 REPS1 RGS17 RND1 RNF146 RPAP3 RPL8 RPS6KA2 RSPH3 SAMD5 SAMM50 SASH1 SBF1 SCAF11 SEC23IP SERAC1 SERINC1 SFT2D1 SLC18B1 SLC22A1 SLC22A3 SLC2A12 SLC2A13 SLC35D3 SLC35F1 SLC38A1 SLC38A2 SMPDL3A SNX9 SPATS2 SPEN STK32C STX7 STXBP5 SUMO4 SYNE1 SYTL3 TAB2 TACC2 TAFA5 TAGAP TBC1D22A TBC1D32 TBXT TCERG1L TFB1M THBS2 TIAL1 TIAM2 TMBIM6 TMEM117 TMEM181 TMEM242 TNFAIP3 TRABD TRIM28 TRMT11 TRMU TSPYL4 TTLL2 TUBA1A TUBGCP6 TULP4 TXLNB UBE2M UTRN VTA1 WDR11 WDR27 WNT7B WTAP YAF2 ZBED4 ZBTB2 ZCRB1 ZDHHC14 ZNF7 ZNF737 ZRANB1 ZRANB2 ZUP1

Column: thnov11p3060s5.xlsx-Sheet1-TF
Caption: Supplementary table 4  Click here for additional data file
Genes (226): AHR AR ARNT ARNT2 ARX ASCL2 ATF1 ATF4 ATF6 ATM BARX1 BARX2 BCL6 BPTF BRCA1 CDC5L CEBPB CEBPD CEBPG CEBPZ CREB1 CTCF CUX1 DDIT3 DLX1 DLX2 DLX3 E2F1 E2F2 E2F5 EBF1 EGR4 EHF ELF1 ELF4 ELF5 ELK1 EMX2 EN1 EP300 ESX1 ETS1 ETS2 ETV1 ETV2 ETV4 ETV7 EVX2 FLI1 FOXA2 FOXD1 FOXD3 FOXJ1 FOXJ3 FOXK1 GABPA GATA3 GATA4 GBX2 GLI3 GSC GSX2 GTF2B GTF2I GTF2IRD1 HBP1 HES1 HIC1 HIF1A HLTF HMBOX1 HMGA2 HMX1 HNF4A HOXA11 HOXA2 HOXA5 HOXA6 HOXA7 HOXA9 HOXB3 HOXB4 HOXB5 HOXB6 HOXB7 HOXC10 HOXC11 HOXC4 HOXC5 HOXC9 HOXD10 HOXD11 HOXD13 HOXD3 HOXD8 HSF1 IKZF1 ING4 IRF2 IRX3 JUN KLF12 KLF6 LBX2 LEF1 LHX2 LHX4 LHX9 LMX1A LTF MAFB MAFK MAZ MEF2C MEF2D MEIS2 MNX1 MSX1 MYB MYBL2 MYC MYCN MYOD1 NFATC3 NFE2L1 NFIX NFYA NKX2-5 NKX3-2 NKX6-3 NR1H4 NR1I3 NR2F2 NR3C1 NR5A2 OVOL2 PATZ1 PAX6 PAX7 PBX1 PBX3 PITX1 PLAU POU2F1 POU3F1 POU3F2 POU3F4 POU4F3 POU5F1B POU6F1 PPARA PRRX1 RARA RELA REST RFX1 RFX7 RORB RREB1 RUNX3 SF1 SHOX2 SIX1 SIX4 SIX6 SLC20A1 SMAD1 SMAD2 SMAD4 SMAD9 SOX11 SOX12 SOX13 SOX15 SOX2 SOX21 SOX4 SOX8 SOX9 SP1 SP100 SP3 SP4 SPDEF SPI1 SREBF2 STAT1 STAT3 STAT4 STAT5B STAT6 TBX5 TCF12 TCF3 TCF4 TCF7 TCF7L1 TCF7L2 TEAD1 TEAD2 TEF TFAP2A TFAP2C TFAP4 TFCP2 TGIF2 TLX2 TP53 TRIM28 TTF1 VAX1 VAX2 VSX1 YBX1 YY2 ZBTB4 ZBTB7A ZEB1 ZFHX3 ZIC1 ZIC3 ZNF148 ZNF333 ZNF35 ZNF354C ZNF740

Column: thnov11p3060s5.xlsx-Sheet1-Gene
Caption: Supplementary table 4  Click here for additional data file
Genes (63): ACAT1 ADCY8 ANKRD10 ATAD2 BCL9L BIRC2 BKGD BUD13 CDK6 CEP57 CHIC2 CWF19L2 DAD1 DCUN1D5 EGFR EI24 FAM133B FDX1 FXYD2 GOLPH3 GSX2 GZMM HAS2 JRKL KCNMB3 LRATD2 LRIG3 LYZ MAML2 MDM2 MFAP2 MRPL13 MRPL47 MTSS1 MYC MYCN NME7 PARP11 PDE3A PDGFRA POU5F1B PTBP1 RBM7 RECQL RIMKLB RPN1 SIRAL1 SNTB1 SOX2 STK38L TAF2 TIGAR TMEM218 TRPS1 TSPAN31 UPK2 UTP23 WDR18 ZC3H12C ZHX1 ZHX2 ZIC1 ZNF202

Column: thnov11p3060s3.xlsx-Sheet1-target_gene
Caption: Supplementary table 2  Click here for additional data file
Genes (214): ACAT1 ACRV1 ADCY8 ADGRB1 AEBP2 ALG9 AMY2B ANKRD10 ARC ARHGAP32 ARHGEF12 ARID3A ASAP1 ATAD2 ATP11B B3GAT1 BACE1 BCL9L BIRC2 BKGD BLID BUD13 C19orf12 C2CD5 C8orf76 CARS2 CCDC91 CCND2 CDK6 CDON CEP295 CEP57 CHIC2 CHRAC1 CNOT2 COL4A1 COL4A2 CPM CUL5 CWF19L2 CYRIB DAD1 DCPS DCUN1D5 DDX10 DENND3 DIXDC1 DLAT DLG1 DLG2 DNAJC19 DRD2 DSCAML1 DUSP22 DYNC2H1 EED EGFR EI24 ERCC5 ETNK1 EXT1 F7 FAM133B FAM135B FAM91A1 FBXO32 FDX1 FEZ1 FSTL3 FXYD2 FYRD1 GLB1L2 GOLGA6L6 GOLPH3 GOLT1A GOLT1B GPIHBP1 GRAMD1B GRB2 GRIA4 GRIK4 GRK3 GRM5 GSDMC GSX2 GZMM HAS2 HEPACAM HSPA8 IGSF9B ISL2 JRKL KBTBD3 KCNMB3 KHDRBS3 KISS1R KRAS LAMP1 LETM1 LNX1 LRATD2 LRIG3 LYZ MAML2 MCCC1 MDM2 MDM4 ME3 MED30 MET MFAP2 MIER2 MRPL13 MRPL47 MTBP MTMR2 MTSS1 MYC MYCN MYO16 NALCN NALF1 NAXD NCAM1 NDRG1 NECTIN1 NFRKB NINJ2 NME7 NSMCE2 NTAQ1 NTM OC90 OPCML PARP11 PDE3A PDGFRA PGR PHLDB1 PIK3C2B PKNOX2 PLEKHA6 POU5F1B PPP1R15B PRDM2 PTBP1 PTHLH PTK2 RBM48 RBM7 RECQL RIMKLB RNF126 RPN1 SAMD12 SC5D SCN2B SCN3B SIDT2 SIK2 SIK3 SIRAL1 SLA SLC25A19 SLC2A14 SLC45A4 SLC9D1 SLCO1C1 SNTB1 SNX19 SORL1 SOX1 SOX2 SOX5 SPATA18 SPEN SQLE STK38L TAF2 TATDN1 TBC1D31 TECTA TG THY1 TIGAR TMEM135 TMEM218 TMEM65 TPGS1 TRAPPC9 TRPS1 TSNARE1 TSPAN31 TYW2 UPK2 USP13 USP15 USP2 UTP23 WASHC5 WDR18 WNK1 ZBTB16 ZBTB44 ZC3H12C ZFAT ZHX1 ZHX2 ZIC1 ZIC5 ZNF202 ZNF639 ZNF737 ZW10

Column: thnov11p3060s6.xlsx-Sheet1-TF
Caption: Supplementary table 5  Click here for additional data file
Genes (209): AHR AR ARNT ARX ASCL2 ATF1 ATF4 ATM BARX1 BARX2 BCL6 BPTF BRCA1 CBFB CDX1 CEBPB CEBPD CEBPG CREB1 CTCF DLX1 DLX2 DLX3 DLX5 E2F2 E2F5 EBF2 EGR3 EGR4 EHF ELF1 ELF4 ELF5 ELK1 EMX2 EN1 ESRRA ESX1 ETS1 ETS2 ETV1 ETV2 ETV4 ETV7 FLI1 FOXD1 FOXD3 FOXJ1 FOXK1 GABPA GATA3 GATA4 GBX2 GLI3 GSC GSX2 GTF2B GTF2I GTF2IRD1 HAND2 HBP1 HES1 HIF1A HLF HMBOX1 HMGA2 HMX1 HNF4A HOXA11 HOXA2 HOXA5 HOXA6 HOXA7 HOXA9 HOXB4 HOXB5 HOXB6 HOXB7 HOXC11 HOXC4 HOXC5 HOXD10 HOXD11 HOXD13 HOXD3 HOXD8 HOXD9 HSF1 IKZF1 ING4 KLF12 KLF6 LBX2 LEF1 LHX2 LHX4 LMX1A LTF MAFB MAFK MAZ MECP2 MEF2A MEF2C MEF2D MEIS2 MSX1 MYBL2 MYC MYCN NFE2L1 NFIX NKX2-1 NKX2-5 NKX2-8 NKX3-2 NR1I3 NR2C2 NR3C1 NR4A2 NR5A2 NRF1 OTX1 OVOL2 PAX2 PAX6 PAX7 PBX1 PBX3 PGR PITX1 PLAG1 PLAU POU2F1 POU3F1 POU3F2 POU3F4 POU6F1 PRRX1 RELA REST RFX7 RFXANK RORB RREB1 RUNX3 SF1 SIX1 SIX4 SIX6 SLC20A1 SMAD1 SMAD2 SMAD4 SMAD9 SOX11 SOX12 SOX13 SOX15 SOX2 SOX21 SOX4 SOX8 SOX9 SP1 SP100 SP3 SP4 SPDEF SPI1 SPTBN1 SREBF2 STAT3 STAT4 STAT5B STAT6 TCF12 TCF3 TCF7 TCF7L1 TCF7L2 TEAD1 TEAD2 TEF TFAP4 TFCP2 TFDP1 TGIF2 TLX2 TP53 TRIM28 TWIST1 USF1 VAX1 VAX2 VSX1 YBX1 YY2 ZBTB4 ZBTB7A ZEB1 ZIC1 ZIC3 ZNF148 ZNF333 ZNF35 ZNF354C ZNF589 ZNF691

Column: thnov11p3060s6.xlsx-Sheet1-Gene
Caption: Supplementary table 5  Click here for additional data file
Genes (62): AGPAT4 AHI1 ARFGEF3 ATE1 ATXN10 BNIP3 CACUL1 CALY CLVS2 CYP2E1 DCPH1 DENND6B FAIM2 FAM204A GPR26 GRM1 HBS1L HINT3 HIVEP2 INPP5A INPP5F JAKMIP3 KIAA0930 MAP3K4 MAP7 MGMT NELL2 NMBR OAT OPRM1 PARVB PBOV1 PDE10A PDZRN4 PHACTR2 PIM3 PPP6R2 PRICKLE1 PWWP2B RAB11FIP2 RND1 RPS6KA2 SBF1 SERAC1 SERINC1 SLC2A12 SLC2A13 STK32C STX7 STXBP5 TAFA5 TBC1D22A TCERG1L TIAM2 TMEM181 TMEM242 TSPYL4 TULP4 UBE2M ZDHHC14 ZNF737 ZRANB1
